Source: Rummagene, which extracts columns of genes from supplementary tables. Genes are given as human symbols even where the study used another organism, and not in the table's order.

Genes (74): ACRBP ACTB ACTL7A ACTR1A ACTRT2 AK8 AKAP4 AKR1B1 AKR7A2 ALB ALDH1A2 ARSA ATP6V1B2 BAG5 BPNT1 CA2 CABYR CAPZB CCT3 CCT5 CCT8 CRK CUTC CYB5R2 GDI2 GGPS1 GLUL HDDC2 HMOX2 HSPA1A HSPA1L HSPA2 IDH3A IMPA1 KRT17 LYZL1 LYZL2 NAMPT NAXE NME1 NSFL1C NUP54 NUTF2 ODF2 PARK7 PCYT2 PDHA1 PDHA2 PGK2 PLIN3 PPIA PRDX4 PRDX6 PSMC3 PSMC5 PSMD14 RACK1 ROPN1L RPSA RUVBL1 RUVBL2 SDHA SPA17 SPACA3 SPACA5 STIP1 SUGT1 TKFC TPI1 TUBG1 UCHL1 UCHL3 VCP WARS1
Column: mmc3.xls-Supplementary_Table2-Gene_names
Caption: Supplementary material

Genes (38): ACRBP ACTL7A ACTR1A AKR7A2 ATP6V1B2 BAG5 BPNT1 CA2 CAPZB CCT3 CCT5 CCT8 CRK CUTC GLUL HSPA2 HSPA5 IMPA1 NSFL1C ODF2 PCYT2 PDHA2 PGK2 PLIN3 PRDX4 PRDX6 RACK1 ROPN1L RUVBL1 SPA17 SPACA3 SPACA9 SPMIP4 STIP1 SUGT1 TPI1 VCP WARS1
Column: mmc3.xls-Supplementary_Table2-Phosphorylated_modification
Caption: Supplementary material

Genes (37): ACRBP ACTR1A AKR1B1 ALDH1A2 BPNT1 CA2 CCT3 CCT8 CUTC CYB5R2 GGPS1 GLUL HDDC2 HSPA1L HSPA2 HSPA5 IDH3A IMPA1 NAMPT ODF2 PARK7 PDHA1 PDHA2 PGK2 PRDX4 PSMC3 PSMC5 ROPN1L SDHA SPA17 SPACA3 SPACA9 SPMIP4 STIP1 TPI1 VCP WARS1
Column: mmc3.xls-Supplementary_Table2-Acetylated_modification
Caption: Supplementary material

Genes (32): ACTB AKAP4 AKR1B1 ALB ALDH1A2 ARSA CAPZB CCT5 CRK GDI2 GGPS1 GLUL HMOX2 HSPA1A HSPA2 HSPA5 NAMPT NME1 NUTF2 PLIN3 PPIA PRDX4 PRDX6 PSMD14 RACK1 RPSA RUVBL2 SPA17 TUBG1 UCHL3 VCP WARS1
Column: mmc3.xls-Supplementary_Table2-Apoptosis-related_protein
Caption: Supplementary material

Genes (17): ACTB AKAP4 AKR1B1 ALB CA2 CABYR CRK HMOX2 HSPA1A HSPA5 NME1 PPIA PRDX6 RACK1 RPSA TUBG1 WARS1
Column: mmc3.xls-Supplementary_Table2-Motility-related_protein
Caption: Supplementary material

Genes (74): ACRBP ACTB ACTL7A ACTR1A ACTRT2 AK8 AKAP4 AKR1B1 AKR7A2 ALB ALDH1A2 ARSA ATP6V1B2 BAG5 BPNT1 CA2 CABYR CAPZB CCT3 CCT5 CCT8 CRK CUTC CYB5R2 GDI2 GGPS1 GLUL HDDC2 HMOX2 HSPA1L HSPA2 HSPA5 IDH3A IMPA1 KRT17 LYZL1 LYZL2 NAMPT NAXE NME1 NSFL1C NUP54 NUTF2 ODF2 PARK7 PCYT2 PDHA1 PDHA2 PGK2 PLIN3 PPIA PRDX4 PRDX6 PSMC3 PSMC5 PSMD14 RACK1 RUVBL1 RUVBL2 SDHA SPA17 SPACA3 SPACA5 SPACA9 SPMIP4 STIP1 SUGT1 TKFC TPI1 TUBG1 UCHL1 UCHL3 VCP WARS1
Column: mmc2.xls-Supplementary_Table_1-Gene_Symbol
Caption: Supplementary material

Paper: PMC6276628
